Gene lists read by software from the paper's tables and supplementary files (Rummagene). Names were converted to human gene symbols, whatever the organism studied; row order is not kept.

Genes (15): ALDH1A2 ARHGAP27 BANK1 CRHR1 ERBB2 KANSL1 MAPT RSPO2 SEMA3D SLC39A8 SPPL2C STARD3 STH VWA5B2 ZFP36L1
Column: sciadv.adr1644.nxml-Table_1-Gene

Paper: PMC12165004
